Gene lists read by software from the paper's tables and supplementary files (Rummagene). Names were converted to human gene symbols, whatever the organism studied; row order is not kept.

Genes (554): ABCB6, ACAA2, ACP1, ACTRT2, ACVR1, ACVR1B, ADNP, ADRA2C, AGR3, AIFM3, AKAP5, ALG1, ALMS1, ALX4, AMPH, ANK3, ANKRD33B, ANKRD34C, ANKRD9, AP3M2, AQP4, ARHGDIB, ARL6IP5, ARPC5, ARR3, ART5, ASPA, ATP6V0B, ATP6V1B2, ATP8B2, B4GALT2, B4GALT7, B9D1, BANK1, BBS10, BCCIP, BCDIN3D, BCL2, BLOC1S6, BMP2, BOD1, BPIFB6, BRD2, BTG4, BTLA, C11orf58, C16orf89, C1QA, C1QTNF7, C5orf24, C7orf25, CA14, CALM1, CARS2, CAV1, CBLL1, CBY1, CCDC117, CCDC28A, CCKAR, CCNA1, CCNG1, CCR2, CCR4, CD320, CD7, CD74, CDK3, CDK5RAP1, CDKN2AIP, CDV3, CEBPG, CELA1, CER1, CETN3, CFAP53, CFL2, CGGBP1, CHCHD3, CHDH, CHMP4B, CHRNA9, CHST1, CHST6, CILP, CIMIP2C, CISD2, CLDN16, CLDND1, CLEC2B, CLEC2L, CLEC3B, CLIC2, CLP1, CLRN1, CLXN, CMBL, CMKLR1, CMKLR2, CMPK1, CMTR2, COIL, COMMD2, CREG1, CRTAP, CRYBB1, CSF3R, CSRP2, CSTF1, CTSS, CTSV, CTXN3, CXCL6, CYCS, CYP1B1, CYP24A1, CYP2R1, DAPL1, DCUN1D3, DDR2, DGKE, DIRAS2, DKC1, DLAT, DLGAP3, DLL4, DLX5, DLX6, DNAJA4, DNAJB4, DNAJB5, DNAJC22, DNAJC25, DOK6, DPEP2, DPF3, DPH2, DTD2, DUSP26, EAPP, ECHDC3, EEF1A1, EEF1D, EEIG2, EGR4, EIF4EBP1, ELMO3, ENTREP2, ERCC4, ERLIN2, EVA1C, EXOC3, EXOC8, F3, FAM110B, FAM181B, FAM3D, FBLIM1, FBXO30, FCGBP, FES, FIBIN, FKBP14, FKBP9, FLRT1, FOXD3, FOXF1, FOXI1, FOXL2, FSTL1, FTL, FUT9, GAL3ST1, GATAD2A, GDF9, GFAP, GINS3, GJA5, GJD2, GLRX, GLRX5, GLYCTK, GMNC, GMNN, GNG2, GNRH1, GNRHR, GPALPP1, GPR15, GPR18, GPR4, GPR55, GPR75, GPR88, GPX3, GPX8, GRAP, GRM5, GTPBP8, GZF1, H1-2, H3-5, H3C15, H4C14, HEBP2, HENMT1, HES5, HES7, HEY1, HMGB1, HMGB2, HMGN2, HNRNPAB, HNRNPLL, HOXA6, HOXB4, HOXB5, HRH3, HSBP1L1, HSD17B7, HSPA12A, HSPB8, HSPE1, HTATIP2, HTR2A, HYLS1, IER5L, IFRD1, IGDCC4, IL10, IL17RB, IL19, IL20RA, ING2, INTS12, IRS4, IRX2, JAML, JUN, KAZALD1, KBTBD4, KBTBD8, KCNA10, KCNA6, KCNMB1, KCNV2, KCTD9, KDELR2, KDM2B, KLF10, KLHDC10, KLHL27, KLHL38, KLHL8, KLRF1, KRR1, KRT73, KRT75, LBH, LDHA, LDLRAD1, LEAP2, LHX1, LIG4, LINGO3, LIPG, LIPT1, LMO2, LPAR6, LRR1, LRRC32, LURAP1, LY6E, LYPD2, LZTFL1, LZTS1, MAD2L1, MAGI2, MAP7D1, MAPRE1, MARCKSL1, MAS1, MB, MCAM, MEAF6, MET, METTL21A, METTL5, METTL6, MEX3C, MFAP3L, MGP, MIS18A, MITD1, MLANA, MMAB, MOB2, MOB3C, MOB4, MORN2, MOS, MPHOSPH6, MPZL3, MRPL19, MRPL30, MRPS10, MST1, MTFP1, MTHFR, MTMR2, MVK, MYADML2, MYF5, MYF6, MYL9, MYOD1, MZT1, N4BP3, NAT1, NDUFA7, NFE2L1, NFYB, NHP2, NKX2-1, NLRC3, NLRP10, NMB, NME5, NMRK2, NODAL, NPVF, NPY2R, NR2F2, NR4A2, NREP, NUDT19, NUDT2, NUDT5, NXNL1, OAZ1, OIP5, OLFM1, OLFML2B, ONECUT1, OR4S2, OR51E2, OR51L1, OR52H1, OR52R1, OR5AS1, OTUD1, OXGR1, PAFAH2, PAK1IP1, PAK4, PANX3, PCDH20, PCDH9, PCK1, PDCD10, PDK3, PEBP4, PEX10, PFDN4, PGK1, PHF6, PHLDA3, PIGM, PIGW, PIK3IP1, PLCXD3, PLEKHJ1, PLK2, PLPBP, PLXDC2, PNRC1, POLE3, POLR2F, POMK, PRDM10, PRDX3, PRELID1, PRSS35, PRXL2A, PSMD6, PTER, PTP4A2, PTP4A3, PTPMT1, PTPRE, PUS3, PXN, PYCR2, PYCR3, QRFP, RAB11B, RAB17, RAB39A, RACK1, RAD51D, RAD52, RAN, RASSF9, RBM12, RCN1, RCSD1, RDH14, RFLNA, RGMA, RGS2, RGS20, RGS5, RGS9BP, RHOU, RMI1, RNF182, RNF215, RNFT1, RNPS1, RORB, RPGR, RPL37A, RPL4, RPL6, RPL7L1, RPLP0, RPP25L, RPS14, RPS23, RPS28, RPS29, RPUSD4, RWDD1, RXFP2, SAMD9L, SAT1, SAXO2, SBK2, SCAMP1, SCN2B, SCN4B, SDCCAG8, SDHAF3, SEC14L2, SF3A2, SF3B4, SGF29, SGMS2, SH3BGRL, SH3BP5, SHARPIN, SHMT1, SKIDA1, SLC16A6, SLC25A1, SLC25A17, SLC2A11, SLC35B1, SLC35G2, SLC39A13, SLC6A9, SLITRK1, SLITRK2, SNAPC5, SNIP1, SNRPB, SOCS2, SOCS4, SOCS5, SOWAHA, SOX10, SOX30, SOX7, SPTSSB, SQOR, SREK1IP1, SRPX2, SRSF4, SSR2, SSR3, STARD3, STMN1, STXBP1, SUB1, SYNM, SYT11, TAF11, TAF12, TAF13, TAF1D, TAL1, TASL, TBC1D13, TBR1, TCEANC, TCF3, TEN1, TENT5A, TEX261, THAP11, TIGD4, TIGD5, TLR7, TMED3, TMEM126A, TMEM179, TMEM182, TMEM218, TMEM222, TMEM35B, TMEM39B, TMEM52, TMEM59, TMEM60, TMEM82, TMX1, TNFRSF1A, TNFRSF6B, TOR1A, TOR1B, TPST2, TRIM25, TRIM55, TRIM59, TRIM7, TRMT5, TSPAN3, TSPAN6, TSPO2, TXNL4A, UCK1, UHRF1, UQCR11, UQCRQ, UTS2R, VAMP7, VIP, VNN2, VSIR, VWA1, VWC2, WEE1, XAF1, XRRA1, YPEL5, YWHAH, ZBTB2, ZBTB39, ZBTB49, ZC3HAV1L, ZEB2, ZFAND2A, ZFP36L1, ZNF518B
Column: 12864_2018_5422_MOESM5_ESM.xlsx-lnc_coding_10kb-gene_name
Caption: (DEGs) using 10 kb and 100 kb as the cutoff (Table 1). We detected 972/11,**5**  Table S3. Protein-coding genes located within 10/100 kb upstream and downstream of duck lncRNAs. (XLSX 642 kb)

Genes (87): ALX4, ANKRD33B, ANKRD34C, ART5, ASPA, BBS10, C1QA, CCNA1, CCR2, CD7, CER1, CHRNA9, CILP, CLEC2B, CLEC3B, CLIC2, CMTR2, CREG1, CSF3R, CTSS, CTSV, DDR2, DIRAS2, DLL4, DLX5, DLX6, DOK6, DUSP26, EEIG2, EIF4EBP1, EVA1C, FCGBP, GMNC, GPR55, GPR88, HSPA12A, HTR2A, IL10, IL19, JAML, KCNA6, KDM2B, LHX1, LINGO3, LY6E, LYPD2, LZTS1, MARCKSL1, MB, MOB3C, MPZL3, MTFP1, MYF6, NMB, NODAL, NPVF, OLFM1, PNRC1, POLR2F, PRSS35, PTP4A3, PTPRE, RAB17, RFLNA, RORB, RPP25L, RPS29, SAMD9L, SAT1, SCN2B, SEC14L2, SLC39A13, SNAPC5, SOX10, SSR2, TAF13, TAL1, TBR1, TMED3, TMEM179, TNFRSF6B, TOR1B, TRIM25, TSPO2, UQCR11, VIP, VNN2
Column: 12864_2018_5422_MOESM5_ESM.xlsx-DEG_lnc_coding_10kb-gene_name
Caption: (DEGs) using 10 kb and 100 kb as the cutoff (Table 1). We detected 972/11,**5**  Table S3. Protein-coding genes located within 10/100 kb upstream and downstream of duck lncRNAs. (XLSX 642 kb)

Genes (534): ABCG2, ACER2, ACTA2, ACYP2, ADAMTS8, ADD3, ADH1A, ADRA1D, ADRA2A, AGPAT3, AGR2, AGR3, AIFM2, AKR1D1, ALOX5AP, ALPK3, ALX4, ANKRD22, ANKRD33B, ANKRD34C, ANO6, AP1S2, APCDD1, APOBEC2, AQP1, ARHGAP20, ARHGAP24, ARHGEF33, ARL6IP5, ARRDC3, ART5, ASMT, ASMTL, ASPA, ASPM, ATP5MC3, ATP5PF, ATP6V0C, ATP6V1G3, B3GNT9, BAG3, BAIAP2L2, BBOX1, BBS10, BCHE, BCL2A1, BCL2L14, BEGAIN, BFSP1, BLK, BNIP3, BPIFB3, BRIX1, BUB1B, C1QA, C1QTNF8, C8A, CADM2, CALB2, CALCRL, CAMK4, CAV1, CBFB, CBLN4, CCDC148, CCDC60, CCDC73, CCDC9, CCNA1, CCNL1, CCR2, CCR8, CCR9, CD151, CD2, CD3D, CD3E, CD7, CD80, CDCA7L, CDH11, CDH9, CDKN2C, CEBPB, CENATAC, CER1, CERS4, CFH, CHAC1, CHCHD5, CHRNA9, CILP, CIP2A, CITED4, CKLF, CLEC2B, CLEC3B, CLIC2, CLTRN, CMKLR2, CMTR2, CNTN3, COL18A1, COL6A3, COL9A3, COX7B, CPN1, CPXM2, CRACD, CRB1, CREG1, CRYAB, CSF3R, CTSS, CTSV, CYP26B1, CYP3A4, CYP3A7, CYP4B1, CYP4V2, DAB2, DAPP1, DCLK3, DCSTAMP, DDR2, DEPDC1, DGKD, DIRAS2, DLEC1, DLL4, DLX5, DLX6, DNAH9, DOK6, DRAM2, DRC10, DRD1, DRD2, DUSP26, DUSP29, DUSP5, DYRK3, E2F1, EDAR, EDN2, EEIG2, EIF4EBP1, ELMOD1, ELOC, EMB, ENPEP, ENPP2, ENTPD1, EPAS1, EPSTI1, ESRP2, EVA1B, EVA1C, EVPL, EYA4, EZR, F11, FADS6, FAH, FAM124A, FAM149A, FAM167A, FBLN5, FBXL12, FBXO43, FCGBP, FDX1, FERMT1, FGFR1, FHDC1, FHL2, FIBIN, FNDC7, FOXB1, FOXG1, FOXI1, FOXL2, FREM1, FSCN1, FYB1, FZD10, GABRA4, GABRR1, GC, GCNT1, GFRA2, GLIPR2, GMNC, GNRHR, GPD1, GPR26, GPR35, GPR55, GPR88, GRIN2A, GSG1, GYPC, H1-0, H2AZ1, HAND2, HAS2, HASPIN, HDHD2, HJURP, HMG20A, HMOX1, HOXA6, HOXB3, HOXB5, HOXB7, HOXB8, HRAS, HSPA12A, HSPB2, HTR1B, HTR1D, HTR2A, HYOU1, IER3IP1, IFT74, IGFBP5, IL10, IL10RA, IL18, IL19, IL31RA, IL4I1, IL6, ILDR2, IPCEF1, IRAG1, IRAG2, IRF2BP2, IRF4, ISX, ITM2C, ITPKB, ITPR3, ITPRID2, ITPRIPL1, JAML, KAZALD1, KCNA1, KCNA6, KCNE5, KCNJ1, KCNJ3, KCNJ5, KDM2B, KDM7A, KIAA0408, KIF20A, KLHL3, KLHL31, KLHL5, KLRB1, LCP2, LEKR1, LGALS1, LHFPL7, LHX1, LHX9, LIN7A, LINGO3, LIPA, LIPM, LPAR6, LPCAT2, LRRC32, LRRN1, LY6E, LY96, LYN, LYPD2, LZTS1, MAEL, MAF1, MALT1, MAP3K5, MAPKAPK2, MARCKSL1, MATN2, MB, MC4R, MCM5, MEF2A, MELTF, MFSD1, MKNK1, MLPH, MMP2, MOB3C, MPC2, MPZL1, MPZL3, MRAS, MROH8, MTFP1, MVB12B, MYF6, MYH3, NAV2, NCAM1, NCF2, NDUFB1, NECAB2, NECAB3, NETO1, NFKBIZ, NGFR, NMB, NODAL, NOG, NOS1AP, NPTX2, NPVF, NQO2, NREP, NTSR1, NXPH3, OGFR, OLFM1, OLFML2B, OSGIN1, OSTN, OTUB1, P2RY8, PAK5, PAK6, PBDC1, PCBD2, PCBP3, PDZK1IP1, PFKFB3, PFKP, PGAP2, PGM2, PHACTR2, PHLDA3, PHLDB1, PHYHD1, PI15, PI4K2B, PICK1, PISD, PLA2G15, PLA2G6, PLB1, PLCD1, PLIN2, PNPLA2, PNRC1, POLR2F, POLR2K, POLR2L, PPP1R17, PRDX4, PRKG2, PRLR, PRR14L, PRRX2, PRSS35, PRUNE2, PTGES, PTGFR, PTP4A3, PTPN5, PTPRC, PTPRE, PXDN, RAB17, RAB21, RACGAP1, RAD50, RAD54L, RAP1GAP2, RARRES1, RASD2, RASGEF1B, RASGRF1, RASGRP3, RASL12, RASSF5, RBM47, RCAN2, RCSD1, RDH16, RFLNA, RGS10, RGS18, RHOG, RHOQ, RICTOR, RIPK2, RNF114, RNF144A, RNF19A, RNF216, RNF7, RNPEP, RORB, RPE65, RPP25L, RPS29, RPS6, RTN4R, RUBCN, SALL1, SAMD9L, SAT1, SCG3, SCN2B, SCN4B, SCPEP1, SDHAF3, SDK2, SEC14L2, SEC61B, SEMA6D, SERPINE3, SFRP2, SH3TC1, SHROOM1, SLC13A4, SLC16A1, SLC16A8, SLC18A2, SLC24A2, SLC28A2, SLC38A12, SLC39A13, SLC5A7, SLC6A2, SLC7A11, SLCO2B1, SNAI1, SNAP25, SNAP91, SNAPC5, SNX6, SOWAHA, SOX10, SPAM1, SPART, SPDEF, SPINK14, SPOCK3, SPP1, SRP68, SRRM4, SSR2, SSTR5, ST14, ST6GAL2, STOM, STON2, STUM, SUDS3, SULT1E1, SUSD3, SYT1, TAAR1, TAF13, TAL1, TBC1D30, TBR1, TC2N, TCF21, TCF7, TCFL5, TDRD6, TEK, TENT5A, TGM4, THY1, TLR3, TM2D2, TMC3, TMC5, TMC7, TMED3, TMEM169, TMEM179, TMEM200A, TMEM234, TMEM72, TMEM88, TNFAIP3, TNFRSF6B, TNFSF11, TOR1B, TRAF3, TRANK1, TRAT1, TRD, TRIM25, TRIM27, TRIM39, TRIM7, TRPV3, TSC22D3, TSPO2, TUBB2A, UAP1, UBE2B, UBL5, UNC13D, UPF3A, UQCR11, UQCRH, USH1G, USP2, UTS2B, UTS2R, VCAM1, VILL, VIP, VNN1, VNN2, WDFY2, WSCD1, XCR1, YWHAH, ZC3HAV1L, ZDHHC7, ZFAND2A, ZFR, ZIC3, ZNF367
Column: 12864_2018_5422_MOESM5_ESM.xlsx-DEG_lnc_coding_100kb-gene_name
Caption: (DEGs) using 10 kb and 100 kb as the cutoff (Table 1). We detected 972/11,**5**  Table S3. Protein-coding genes located within 10/100 kb upstream and downstream of duck lncRNAs. (XLSX 642 kb)

Paper: PMC6330444
